Paper: PMC11483447
Gene lists read by software from the paper's tables and supplementary files (Rummagene). Names were converted to human gene symbols, whatever the organism studied; row order is not kept.

Column: tcr-13-09-4534.nxml-Table_1-Gene
Genes (20): CKAP2L, DRC3, CEP55, CYB5D2, SLC27A1, TNS2, BUB1B, CIRBP, SGO1, CFAP69, TNFSF12, RAPGEF3, KIF4A, DLGAP5, CRY2, BUB1, NOSTRIN, CCNA2, TPX2, NCAPH
